Paper: PMC4011582
Gene lists read by software from the paper's tables and supplementary files (Rummagene). Names were converted to human gene symbols, whatever the organism studied; row order is not kept.

Column: oncotarget-05-1052.nxml--Regulation
Caption: low vs. high mRNA microarray expression levels in primary tumors, is presented in Table **2**  Selected genes differentially expressed in groups based on low and high CTCFL/BORIS expressionUPaIGF2BP2SOX11DOWNbPGRARSOX17
Genes (6): AR, IGF2BP2, PGR, SOX11, SOX17, UPP1

Column: oncotarget-05-1052-s002.docx-3-Upregulated_in_CTCFL_BORIS_High_1
Caption: four cases predicting severe impact on function (p.T204fs*18, p.T204fs*26; Fig 1A, B and Supplementary **Table S1**)
Genes (34): BEX2, BMP7, CLDN6, COL23A1, CRABP1, DLK1, HOXA4, IGF2BP1, IGF2BP2, LIX1, LRRN1, MDFI, NKAIN1, NPTX2, NXF2, PDE6B, PLAG1, PTX3, RNF182, ROBO3, RYR1, SALL4, SLC6A13, SOX11, SRCIN1, SYT13, TCF15, TNNT1, TP53TG3, TUBB2B, UCHL1, VCX, VCX2, VCX3A

Column: oncotarget-05-1052-s002.docx-3-Downregulated_in_CTCFL_BORIS_High_1
Caption: four cases predicting severe impact on function (p.T204fs*18, p.T204fs*26; Fig 1A, B and Supplementary **Table S1**)
Genes (54): AGR2, ANKRD35, ANO1, AR, ASRGL1, ATP2C2, C4BPA, CA12, CA8, CAPS, CCNA1, CEACAM1, CXCL17, DEPTOR, ELAPOR1, ENTPD3, ENTREP1, ERMN, ESR1, EYA2, FAM110C, FXYD3, GALNT4, GCNT3, GGTA1, GLYATL2, HGD, HLA-DMB, IL20RA, LRG1, MLPH, MNX1, NT5E, PGR, PIGR, PLPP2, PRR15, SCGB2A1, SERINC2, SLC40A1, SLPI, SOX17, SPATA18, SPDEF, SPECC1, ST6GALNAC1, STXBP6, TFF3, TMC5, TMEM101, TSPAN1, UBXN10, UPK1B, VTCN1
